Paper: PMC6770560
Source: Rummagene, which extracts columns of genes from supplementary tables. Genes are given as human symbols even where the study used another organism, and not in the table's order.

Column: ijms-20-04422.nxml--Name
Caption: showed downregulated expression using a fold ratio ≥2 as the cutoff criterion (Figure 4, **Table 1**)  The phosphorylation of 32 proteins were significantly downregulated by coelonin treatment (p < 0.05)HSP90BNFκB-p65EzrinFLT3p53CK2-bATF1AXLRac1/cdc42PTENCDK2DNA-PKEGFRKeratin 8ATPaseCDC25A
Genes (9): PTEN, CDC25A, HSP90AB1, DNAH8, ATF1, FLT3, EGFR, AXL, CDK2
